Source: Rummagene, which extracts columns of genes from supplementary tables. Genes are given as human symbols even where the study used another organism, and not in the table's order.

Genes (21): ADAMTS17 NCOA3 USP24 ADAMTS10 ADAMTS14 ADAMTS2 ADAMTS3 ADAMTS6 ADAMTS13 ADAMTS7 ADAMTS16 ADAMTS4 ADAMTS15 ADAMTS20 ADAMTS9 ADAMTS19 ADAMTS1 ADAMTS18 ADAMTS5 ADAMTS12 ADAMTS8
Column: 13062_2023_395_MOESM1_ESM.docx-2-Genes
Caption: 80% confluence were transfected with 1 µg shRNA plasmid DNA targeting specific genes (Table **S1**)  Additional File 1: Supplementary Figures and Tables

Genes (5): ADAMTS3 ADAMTS5 ADAMTS1 ADAMTS4 ADAMTS2
Column: 13062_2023_395_MOESM1_ESM.docx-4-Gene_promoters
Caption: 80% confluence were transfected with 1 µg shRNA plasmid DNA targeting specific genes (Table **S1**)  Additional File 1: Supplementary Figures and Tables

Genes (39): MBD2 GPC6 MYOD1 GAD1 DDX5 XPO1 BMP4 POLD3 BGLAP VPS25 NCOA3 GNB5 CHD9 INTS9 NDST1 SOCS4 TMC1 NOL11 ACAT2 HMGB2 PBDC1 DNM3 NUDT2 GMEB2 LCMT2 PLCG1 XBP1 STIM1 RING1 NR5A2 PRMT1 VDR PRDX6 CCND1 ABCF2 NOS3 EDF1 PLXDC2 MED1
Column: 13062_2023_395_MOESM1_ESM.docx-5-Proteins
Caption: 80% confluence were transfected with 1 µg shRNA plasmid DNA targeting specific genes (Table **S1**)  Additional File 1: Supplementary Figures and Tables

Genes (30): WDR20 GGT1 SIAE VPS25 NOL11 DCAF1 SOCS4 PCGF3 BRD2 RAG1 PRDX6 BRD7 USP24 NOS3 CCDC15 NUDT2 PLCG1 NRG4 GMEB2 NR5A2 PGM3 RAG2 MED1 ABCF2 LCMT2 MAGT1 XPO1 SPP1 DNM3 MBD2
Column: 13062_2023_395_MOESM1_ESM.docx-6-Proteins
Caption: 80% confluence were transfected with 1 µg shRNA plasmid DNA targeting specific genes (Table **S1**)  Additional File 1: Supplementary Figures and Tables

Paper: PMC10324278
